Paper: PMC6196572 (part 4 of 4)
Gene lists read by software from the paper's tables and supplementary files (Rummagene). Names were converted to human gene symbols, whatever the organism studied; row order is not kept.

Column: 13148_2018_555_MOESM7_ESM.xlsx-Differentially_Exp_with_p-val-gene_id
Genes (2311): A1CF A2M ABCA1 ABCA5 ABCA8 ABCB1 ABCB6 ABCC1 ABCE1 ABCG2 ABHD16B ABHD3 ABHD5 ABI3 ABI3BP ABLIM2 ABLIM3 ACAA2 ACACB ACADM ACADS ACAP1 ACAP3 ACAT1 ACBD6 ACD ACHE ACKR1 ACOX1 ACSF2 ACSM3 ACTA1 ACTG2 ACTL10 ACTR3B ACTR5 ACVRL1 ACYP1 ADA ADA2 ADAM28 ADAM8 ADAMDEC1 ADAMTS1 ADAMTS2 ADAMTSL4 ADAP2 ADAT3 ADCK5 ADCY3 ADCY5 ADCY9 ADGRG1 ADH1A ADH1B ADH1C ADH6 ADISSP ADRA2A ADRM1 ADTRP AEN AFMID AGAP3 AGAP6 AGFG2 AGO2 AGR3 AGRN AGT AGTRAP AHCY AHCYL2 AHNAK AIF1 AIRIM AKAP12 AKAP19 AKAP9 AKR1B10 AKR1C1 AKR1C2 AKR1C3 AKT3 ALDH1A1 ALDH4A1 ALG3 ALKBH2 ALPI ALYREF AMDHD2 AMN AMOT AMPD2 ANAPC11 ANAPC7 ANK3 ANKMY1 ANKRD12 ANKRD13A ANKRD13B ANKRD13D ANKRD16 ANKRD39 ANKRD40CL ANKRD44 ANKS6 ANO10 ANO9 ANPEP ANTKMT ANTXR2 ANXA3 AOC3 AP1S1 AP1S2 APBA3 APBB1 APBB1IP APC APCDD1 APOBEC3B APOBR APOD APPL2 AQP7 AQP8 AREG ARFGAP1 ARHGAP10 ARHGAP15 ARHGAP25 ARHGAP30 ARHGAP39 ARHGAP4 ARHGAP42 ARHGAP44 ARHGAP8 ARHGAP9 ARHGEF18 ARHGEF19 ARHGEF25 ARHGEF37 ARHGEF6 ARL14 ARL4D ARMC10 ARMC6 ARMCX1 ARPIN-AP3S2 ARRB1 ARRDC1 ARRDC4 ARSL ARVCF ASAP3 ASB2 ASF1B ASIC1 ASNS ASPSCR1 ASXL1 ATAD2 ATAD3A ATAD3B ATAT1 ATG101 ATIC ATL1 ATOH1 ATOSA ATP11A ATP2A3 ATP2B1 ATP2B4 ATP6V1F ATP7B ATP8A1 ATP8B1 ATP8B2 ATRIP AURKA AURKB AXIN2 AXL AZGP1 B3GALT4 B3GALT5 B3GALT6 B3GNT6 B3GNT7 B3GNT8 B4GALNT2 B4GALNT3 B4GALT7 B9D1 BACE2 BAMBI BARX2 BBLN BCAR3 BCAS1 BCL2 BCL2L11 BCL2L12 BCL2L15 BCS1L BDH2 BDKRB1 BDKRB2 BEST4 BEX4 BGN BHLHE41 BID BIN2 BIRC3 BIRC5 BMERB1 BMF BMP2 BMP3 BMP4 BOC BOD1 BOLA2B BOP1 BRAT1 BRIX1 BST1 BTBD3 BTK BTNL3 BTNL8 BUB1 BUB3 BYSL C11orf86 C16orf54 C16orf89 C18orf32 C19orf33 C1QA C1QB C1QTNF12 C1QTNF5 C1orf115 C1orf162 C1orf21 C1orf210 C1orf53 C2 C3orf70 C7 C8G CA12 CA2 CA4 CA7 CAB39 CAD CADM3 CALB2 CALCOCO2 CALD1 CAMK2D CAMK2N1 CAPN13 CAPN2 CAPN5 CAPN9 CAPS CARS2 CASD1 CASP5 CASP7 CAVIN1 CAVIN2 CBFB CBX3 CBX4 CBX7 CBX8 CCDC152 CCDC57 CCDC68 CCDC69 CCDC80 CCDC85B CCDC86 CCL13 CCL14 CCL19 CCL20 CCL21 CCL24 CCL28 CCL3 CCL5 CCN5 CCNA2 CCNB1 CCNB1IP1 CCNB2 CCND1 CCNE1 CCNF CCNG2 CCNI2 CCNJ CCNL2 CCNO CCNQ CCNYL1 CCPG1 CCT2 CCT3 CCT4 CCT6A CCT7 CD163 CD163L1 CD2 CD209 CD247 CD27 CD276 CD2AP CD302 CD320 CD33 CD36 CD37 CD3D CD3E CD4 CD44 CD46 CD48 CD52 CD53 CD55 CD6 CD69 CD7 CD79A CD79B CD8A CDC14A CDC20 CDC25A CDC25B CDC42EP3 CDC45 CDC50B CDC6 CDCA3 CDCA4 CDCA5 CDCA7 CDCA8 CDH11 CDH3 CDHR2 CDHR5 CDIP1 CDK1 CDK2 CDK4 CDK5 CDK5RAP1 CDK5RAP3 CDK8 CDKL1 CDKN2B CDKN3 CDT1 CEACAM1 CEACAM7 CEBPB CELSR1 CEMIP CENPH CENPM CENPN CENPW CEP250 CEP55 CEP72 CES2 CES3 CFB CFD CFH CFHR1 CFL2 CFP CGN CHAC1 CHAF1A CHCHD2 CHCHD5 CHCHD6 CHEK1 CHGA CHGB CHI3L1 CHP1 CHP2 CHPF CHRDL1 CHST15 CHST5 CHTF18 CHURC1-FNTB CIAO2B CILP CIPC CITED2 CKAP2 CKLF CKS1B CKS2 CLBA1 CLCA1 CLCA4 CLCN2 CLCN7 CLDN1 CLDN23 CLDN5 CLDN8 CLEC10A CLEC2D CLEC3B CLIC2 CLIC3 CLIC5 CLIP3 CLIP4 CLK2 CLMN CLMP CLPB CLPP CLU CLYBL CMBL CMKLR1 CMSS1 CMTM7 CMTM8 CNIH4 CNKSR3 CNN1 CNN2 CNNM2 CNNM4 CNRIP1 CNTFR CNTN4 COL12A1 COL14A1 COL17A1 COL1A1 COL1A2 COL3A1 COL4A1 COL5A1 COL5A2 COLEC12 COLGALT1 COMT CORO2A COX7A1 COXFA4L3 CPA3 CPEB2 CPED1 CPM CPNE1 CPQ CPSF1 CPSF4 CPT1A CPT2 CRACD CREBRF CROT CRYAB CSAD CSE1L CSF1R CSF2RB CSNK1E CSNK2A2 CSRP1 CTPS1 CTSF CTSG CTSH CTSS CTSW CTU2 CXCL1 CXCL12 CXCL3 CXXC5 CYBRD1 CYP2S1 CYP4F12 CYRIA CYTH4 CYTIP CYYR1 D2HGDH DAAM2 DBNDD1 DCAF13 DCAF15 DCN DCPS DCUN1D2 DDIT4 DDR2 DDX11 DDX21 DDX31 DDX39A DDX55 DDX56 DDX60 DECR1 DEF8 DEFB1 DEGS2 DEMA1 DENND1C DENND5B DES DFFB DGAT2 DGKA DGKZ DHCR7 DHDDS DHRS11 DHRS9 DHX30 DHX34 DISP2 DIXDC1 DKC1 DMD DMKN DMXL1 DNAAF5 DNAJB5 DNAJC2 DNASE1L3 DNMT1 DNPH1 DNTTIP1 DOCK10 DOCK2 DOCK6 DOCK8 DOK2 DONSON DORIP1 DPCD DPH2 DPH7 DPM3 DPP7 DPT DPYD DPYSL3 DSC2 DSN1 DST DTD1 DTNB DTX2 DTYMK DUS1L DUS3L DUSP1 DUSP10 DUSP14 DUSP18 DUSP2 DUSP4 DVL1 DXO DYNC2I2 DYRK2 E2F1 E2F5 E2F6 E4F1 EAF2 EBI3 EBP EBPL ECE1 ECE2 ECI2 ECRG4 ECSCR ECT2 EDIL3 EDN3 EDNRB EEF1AKMT1 EEF1D EEF1E1 EEF2 EEPD1 EFEMP1 EFNA3 EGLN3 EHHADH EHMT2 EIF2S2 EIF3B EIF3E EIF4A1 EIF4E3 EIF4EBP1 EIF5AL1 EIF6 ELMO1 ELN ELOB ELOVL5 EMB EMC8 EMP1 ENC1 ENDOD1 ENGASE ENHO ENOPH1 ENPP1 ENPP2 ENTPD5 ENTPD6 ENTPD8 ENTR1 ENTREP2 EPAS1 EPB41L3 EPB41L4A EPB41L4B EPHA1 EPHA10 EPHA2 EPHB2 EPHB3 EPHB4 EPHX2 ERBIN ERGIC3 ERLN ERO1A ETFDH ETHE1 ETS1 ETS2 ETV4 EVA1B EVI2A EVI2B EVL EVPL EXOC6B EXOSC2 EXOSC3 EXOSC4 EXOSC5 EXOSC7 EXOSC8 EZH2 F12 F13A1 F2R F2RL1 FABP1 FABP2 FABP4 FADS2 FADS3 FAM107A FAM107B FAM117A FAM156A FAM156B FAM161B FAM162A FAM174C FAM221A FAM241B FAM89A FANCA FANCG FANCI FARP1 FASN FASTKD4 FAU FAXDC2 FBL FBLIM1 FBLN1 FBLN5 FBXL6 FBXL8 FBXO22 FBXO32 FBXW9 FCGBP FCGR2B FDXR FEN1 FER1L6 FERMT1 FERMT2 FEZ1 FEZ2 FGD2 FGD4 FGFR1 FGFR2 FGFR4 FGFRL1 FGGY FGL2 FHL1 FIRRM FITM2 FKBP10 FKBP1B FLI1 FLNA FLVCR2 FMNL2 FMO4 FMO5 FNBP1 FNDC10 FNIP2 FOLR2 FOS FOXA2 FOXF1 FOXF2 FOXM1 FOXN3 FOXO4 FOXP4 FOXRED2 FPGS FRMD1 FRMD3 FRMD4B FRZB FSCN1 FSTL3 FTSJ1 FUCA1 FXN FXYD1 FXYD3 FXYD5 FXYD6 FYB1 G6PC3 GAB1 GABARAPL1 GALK1 GALM GALNT12 GALNT6 GAPDH GAREM1 GARIN5A GAS7 GATD1 GBA3 GBP2 GBP3 GCAT GCG GCNT2 GCNT3 GCSH GDF15 GDPD2 GDPD3 GDPD5 GET4 GFUS GGH GGT6 GGTA1 GIMAP1 GIMAP4 GIMAP5 GIMAP6 GIMAP7 GIMAP8 GINM1 GINS1 GINS2 GINS3 GJB3 GLIPR2 GLOD5 GLP2R GLRX3 GLTP GMFG GMPR GNA11 GNA13 GNAI1 GNAL GNAO1 GNB1L GNG11 GNG12 GNG2 GNG7 GNL3 GNL3L GOLM1 GOLT1A GPA33 GPC1 GPCPD1 GPD1L GPER1 GPR15 GPR15LG GPR183 GPR34 GPR35 GPSM2 GPT GPT2 GPX1 GPX2 GPX3 GPX4 GRAMD1A GRAMD2B GRAMD4 GRB10 GRB7 GREM2 GRINA GRPEL2 GSN GSTM2 GSTM5 GSTP1 GTF2IRD1 GTF3A GTPBP3 GTPBP4 GTPBP6 GTSE1 GUCA2A GUCA2B GUK1 GYPC GZMA GZMB GZMM H1-2 H2AC25 H2AX H2AZ1 H4C14 H4C15 HACD3 HACD4 HAGHL HAPLN3 HAUS5 HAUS7 HBB HCFC2 HCLS1 HDGFL3 HEATR5A HELZ2 HENMT1 HEPACAM2 HERC3 HES4 HES6 HGD HGH1 HHEX HHLA2 HIGD1A HILPDA HK2 HLA-DOA HLA-DQA1 HLA-DQA2 HLA-G HM13 HMBS HMGA1 HMGCS2 HMOX1 HNF4G HOXB6 HOXD1 HPDL HPGD HPGDS HRCT1 HSD11B2 HSD17B10 HSD17B11 HSD17B2 HSD17B6 HSD17B7 HSP90AB1 HSPA2 HSPA8 HSPB2 HSPB6 HSPB8 HSPBP1 HSPD1 HSPE1 HSPH1 HTRA3 HVCN1 HYAL2 HYCC2 IARS1 IDH3G IDUA IER3 IER5L IFI44 IFI6 IFITM1 IFITM2 IFITM3 IFRD2 IGFBP3 IGFBP6 IGLL1 IGLL5 IGSF3 IGSF9 IKZF1 IL10RA IL16 IL17RB IL1R1 IL2RB IL6R IL6ST IMP4 IMPA1 IMPDH1 INTS13 INTS7 IPO4 IPO5 IQGAP2 IQGAP3 IRAG1 IRAK1 ISX ISYNA1 ITGA2 ITGA4 ITGA7 ITGAL ITGB7 ITIH5 ITLN1 ITLN2 ITM2A ITM2C ITPKB JAG2 JAM2 JAM3 JAML JAZF1 JCHAIN JMJD4 JOSD1 JPH1 KANK2 KAT2A KAT2B KBTBD11 KCNE3 KCNMA1 KCNMB1 KCNN4 KCNQ1 KCNS3 KCTD12 KCTD13 KCTD14 KCTD9 KDELR3 KHDC4 KIAA0513 KIAA1671 KIF12 KIF13B KIF1C KIF23 KIF2C KIF4A KIF9 KIFC1 KIFC2 KIFC3 KIT KLF4 KLF9 KLHDC8B KLHL36 KLK1 KLRB1 KNSTRN KPNA2 KRT20 KRT7 KRT80 KRTCAP3 KTN1 L1CAM LAG3 LAGE3 LAMA5 LAPTM4B LARGE1 LARGE2 LAS1L LCN2 LCP1 LDHB LDHD LENG8 LFNG LGALS2 LGALS3 LGALS4 LGALS9B LGALS9C LGI4 LGR4 LIAT1 LIF LILRB5 LIMA1 LIMK1 LIPG LIPH LITAF LMBRD1 LMNB2 LMO2 LMOD1 LOC728392 LONP1 LOXL1 LOXL2 LPAR1 LPAR2 LPCAT1 LPCAT3 LPIN3 LPP LRFN4 LRP11 LRP3 LRRC1 LRRC14 LRRC19 LRRC20 LRRC31 LRRC61 LRRC66 LRRC75A LRRC8E LRRFIP2 LSM2 LSM7 LSP1 LTB LTK LXN LY6E LY6G5B LY86 LY96 LYAR LYPD8 LYVE1 MAB21L2 MACIR MACROD1 MAD2L1 MAD2L2 MADCAM1 MAF MAGEH1 MAGI3 MALL MAMDC2 MAN1A1 MAN1C1 MANEAL MAOA MAOB MAP4K1 MAPK8IP3 MARCKS MARCKSL1 MARS2 MARVELD3 MATCAP1 MATK MATN2 MB MBNL1 MBOAT1 MCM2 MCM3 MCM4 MCM5 MCM7 MDFI MDFIC ME1 MEF2C MEIS1 MELK MELTF MEP1A MEST MET METRN METTL1 METTL26 MEX3D MFAP2 MFAP4 MFAP5 MFNG MFSD12 MGAT4A MGLL MGP MGRN1 MIB2 MICAL2 MICOS10-NBL1 MID1IP1 MIDEAS MIER1 MIER3 MIF MISP MLST8 MMP11 MMP12 MMP14 MMP28 MMP7 MMRN2 MND1 MOB3B MOCS1 MOCS3 MOGAT2 MORC4 MPC1 MPEG1 MPG MRC1 MRGBP MRGPRF MROH6 MRPL17 MRPL23 MRPL36 MRPL4 MRPL53 MRPL55 MRPL57 MRPS12 MRPS17 MRPS2 MRPS23 MRPS24 MRPS26 MRPS34 MRTO4 MS4A4A MS4A6A MS4A7 MSH5 MSI2 MSRA MSRB3 MSTO1 MT1E MT1F MT1G MT1H MT1M MT1X MT2A MTERF3 MTG1 MTG2 MTHFD1L MTHFD2 MTM1 MUC13 MUSTN1 MVD MXD1 MXI1 MYBBP1A MYBL2 MYC MYDGF MYH11 MYL6B MYL9 MYLK MYO15B MYO1A MYO1D MYORG MYZAP MZB1 MZF1 MZT1 MZT2A NAA10 NAAA NAP1L1 NAT1 NAT10 NAT2 NAT9 NBEAL2 NBL1 NBPF1 NCAPD3 NCAPG2 NCAPH NCF1 NCKAP1L NCLN NDN NDRG1 NDRG2 NDUFAF8 NDUFC2-KCTD14 NDUFS7 NEBL NEDD4L NEDD9 NEGR1 NEK2 NEK6 NELFCD NEU4 NEURL1 NEURL1B NFE2L3 NHERF1 NHERF4 NHP2 NHSL1 NIBAN1 NID2 NIFK NIP7 NIPAL1 NKRF NKX2-3 NLE1 NMB NMD3 NME1 NME2 NME4 NMRAL1 NOB1 NOC2L NOC4L NOL3 NOL6 NOLC1 NOM1 NONO NOP16 NOP2 NOP56 NOP58 NOS3 NOSIP NOTCH1 NOTCH3 NOXO1 NPEPL1 NPM3 NPRL3 NQO2 NR2C2AP NR2F1 NR3C1 NR3C2 NR5A2 NRP2 NSDHL NSUN5 NT5DC2 NTAQ1 NTHL1 NTMT1 NTN1 NUDCD1 NUDT1 NUDT14 NUDT8 NUP188 NUP210 NUP37 NUSAP1 NUTF2 NXN NXT1 OAS3 OASL OCEL1 ODC1 OGN OGT OIP5 OLFM1 OLFML1 OLFML2A OLFML2B OPN3 ORAI1 ORC1 ORC6 OSBPL1A OTOP2 OXLD1 P2RX1 P2RY1 P2RY14 P3H1 P3H2 P3H4 P4HTM PABPC1 PABPC3 PACC1 PACSIN2 PADI2 PAFAH1B3 PAFAH2 PAG1 PAICS PALD1 PALLD PALM PALS1 PAM16 PAMR1 PANK3 PAPSS2 PAQR4 PAQR5 PAQR8 PARD6A PARM1 PBK PBLD PBX1 PBXIP1 PCBP4 PCED1A PCID2 PCK1 PCLAF PCNA PCSK1N PCSK5 PCSK9 PDCD2L PDCD4 PDCD5 PDE2A PDE3A PDE4D PDE5A PDE8A PDE9A PDF PDGFD PDGFRA PDGFRB PDK4 PDLIM3 PDP1 PDPN PDRG1 PDZRN3 PELI2 PEMT PER1 PER3 PERP PES1 PEX10 PEX11A PEX26 PFDN2 PGAM5 PGCKA1 PGD PGGHG PGM1 PGM5 PGP PHB1 PHF19 PHF7 PHGDH PHGR1 PHLDA1 PHLDA2 PHLPP2 PHYH PI16 PID1 PIDD1 PIEZO1 PIGR PIGU PIGZ PIK3CD PILRB PINK1 PIP5K1B PITPNM3 PITX1 PJA2 PKIB PKIG PKM PKMYT1 PLA2G10 PLAAT2 PLAAT3 PLAC8 PLAC9 PLAGL2 PLAU PLCB4 PLCD1 PLCD3 PLCE1 PLCG1 PLCG2 PLCL2 PLD1 PLEK2 PLEKHA7 PLEKHB1 PLEKHG5 PLEKHG6 PLEKHO1 PLK1 PLK3 PLN PLOD2 PLOD3 PLP1 PLPP1 PLPP2 PLPP3 PLS1 PLS3 PLSCR4 PLXNA1 PLXNA3 PLXNB1 PMEPA1 PMPCA PNMA1 PNO1 PNPT1 POC1A PODXL PODXL2 POLA2 POLD1 POLD2 POLD4 POLM POLR1B POLR1C POLR1D POLR1G POLR1H POLR2D POLR2G POLR2I POLR2L POLR3E POLR3H POLR3K POLRMT PORCN POTEE POU2AF1 PPA1 PPAN PPARGC1A PPARGC1B PPIA PPIAL4G PPIH PPIL1 PPM1H PPM1L PPP1R12B PPP1R13L PPP1R14A PPP1R14B PPP1R14D PPP1R16B PPP1R35 PPP2R3A PPP4C PPRC1 PQBP1 PRC1 PRDX2 PRDX4 PRDX6 PRELID2 PRELP PRICKLE3 PRIM1 PRKACB PRKAR1B PRKAR2B PRKCB PRKG1 PRMT1 PRMT3 PRMT7 PRNP PROCR PROSER1 PRPF6 PRPH PRPS1 PRR15 PRR7 PRSS22 PSAT1 PSMA7 PSMB5 PSMG1 PSMG3 PSMG4 PSPH PSRC1 PTCD1 PTDSS2 PTGDR2 PTGDS PTGER4 PTGES2 PTGS1 PTK2B PTK7 PTN PTP4A3 PTPN21 PTPRC PTPRH PTPRR PTRH1 PTTG1 PUF60 PUM3 PUS1 PUS7 PUSL1 PVR PXMP2 PYCR1 PYCR3 PYY QPCT QPRT QSOX2 QTGAL QTRT1 RAB15 RAB27A RAB30 RAB37 RAB3D RAB5IF RABEPK RAC3 RACGAP1 RACK1 RAD54L RAE1 RAI2 RAN RANBP1 RANGAP1 RAP1A RAPGEFL1 RARG RASD2 RASGRP2 RASL12 RASSF2 RASSF5 RASSF6 RAVER2 RBCK1 RBKS RBM28 RBM47 RBP1 RBP5 RCAN1 RCAN2 RCBTB1 RCC1 RCCD1 RCL1 RCN1 RCN3 RCSD1 RDH5 RECQL4 REP15 RETREG1 RETSAT REX1BD RFC3 RFC4 RFWD3 RGL1 RGL2 RGMA RGS10 RGS16 RGS2 RGS5 RHBDF1 RHBDF2 RHOD RHOF RHOU RHPN1 RILP RIN1 RIOK3 RIPK2 RLIM RMDN2 RNASEH2A RNASEL RNF125 RNF126 RNF152 RNF208 RNF43 ROMO1 RPIA RPL10 RPL13 RPL18 RPL18A RPL21 RPL22L1 RPL26L1 RPL27 RPL28 RPL29 RPL35 RPL35A RPL36 RPL36A RPL37 RPL37A RPL38 RPL39 RPL7 RPL7A RPL8 RPLP0 RPLP1 RPLP2 RPN2 RPP40 RPS10 RPS11 RPS14 RPS15 RPS16 RPS18 RPS19 RPS2 RPS21 RPS28 RPS3 RPS3A RPS4X RPS5 RPS6 RPS6KA5 RPS7 RPS8 RPSA RPUSD1 RPUSD4 RRM2 RRP1 RRP12 RRP9 RRS1 RSAD2 RTEL1 RTKN RTN1 RTN4R RUBCNL RUNX1 RUVBL1 RUVBL2 S100A11 S100A2 S100A9 S100B S100P S1PR1 SAC3D1 SACK1D SAMD10 SAMD13 SAMD4A SAMD9 SAMSN1 SAPCD2 SASH3 SBNO2 SCAMP2 SCAMP5 SCARA5 SCARB1 SCD SCG2 SCGB2A1 SCGN SCIN SCLY SCML1 SCN1B SCP2 SCUBE2 SDCBP2 SDF2L1 SECTM1 SELENBP1 SELENOP SEMA3F SEMA3G SEMA6A SEMA6D SERPINE1 SERPINE2 SERPINH1 SESN1 SESN2 SETD6 SEZ6L2 SF3B3 SFRP1 SFRP2 SGCA SGCE SGK1 SGK2 SH3BGR SH3BGRL SH3BGRL2 SH3BP4 SH3PXD2B SHB SHISA5 SHLD1 SHMT2 SHROOM3 SIAE SIGLEC1 SIGMAR1 SINHCAF SIPA1L2 SIT1 SIVA1 SKA3 SKP2 SLAMF7 SLC11A2 SLC12A2 SLC12A8 SLC13A2 SLC16A9 SLC17A4 SLC17A9 SLC19A1 SLC19A2 SLC1A1 SLC1A5 SLC20A1 SLC22A17 SLC22A23 SLC22A5 SLC25A10 SLC25A15 SLC25A20 SLC25A22 SLC25A23 SLC25A29 SLC25A32 SLC25A34 SLC25A42 SLC25A6 SLC26A2 SLC26A3 SLC29A1 SLC29A2 SLC2A1 SLC2A13 SLC2A8 SLC30A4 SLC31A2 SLC33A2 SLC35D1 SLC35E4 SLC35G1 SLC36A1 SLC37A2 SLC38A5 SLC39A10 SLC39A4 SLC39A5 SLC3A1 SLC3A2 SLC41A2 SLC43A1 SLC44A4 SLC46A1 SLC46A3 SLC4A2 SLC4A4 SLC51B SLC52A2 SLC5A6 SLC60A1 SLC6A6 SLC6A9 SLC7A1 SLC7A5 SLC7A6 SLC9A1 SLC9A2 SLC9A3 SLC9A9 SLCO2A1 SLCO4A1 SLIT3 SLMAP SMAD6 SMAD7 SMCHD1 SMIM14 SMIM3 SMOC2 SMOX SMPD1 SMPD3 SMPDL3A SMYD2 SMYD3 SMYD5 SNCG SND1 SNORC SNRPA1 SNRPB SNRPD2 SNRPE SNRPF SNRPG SNTB1 SNX24 SOCS2 SOCS6 SORBS1 SORBS2 SORD SOS2 SOSTDC1 SOWAHB SOX4 SOX9 SPARC SPARCL1 SPART SPATA33 SPC24 SPC25 SPECC1 SPECC1L SPHK1 SPIB SPIN4 SPINDOC SPMIP4 SPN SPNS2 SPON2 SPP1 SPPL2A SPRY4 SPTBN2 SPTLC3 SQLE SQOR SRD5A3 SRI SRM SRPX SRPX2 SRSF7 SS18L1 SSBP2 SSBP4 SSC5D SSPN SST ST3GAL2 ST6GALNAC1 ST6GALNAC6 STAB1 STBD1 STIP1 STK17B STK36 STMN2 STOM STPG1 STX16 STX19 STXBP1 STYK1 SUCLG2 SUGCT SULF1 SULT1A1 SULT1A2 SULT1A4 SULT1B1 SULT2B1 SUSD3 SUSD6 SUV39H1 SVIL SYNC SYNE3 SYNGR1 SYNM SYNPO SYNPO2 SYP SYT11 SYT7 SYTL1 SYTL2 TAF1D TAGAP TAGLN TAMM41 TARBP1 TARBP2 TBC1D10C TBC1D16 TBC1D9 TBCD TBL3 TCEA3 TCEAL3 TCEAL7 TCF21 TCF3 TCF7 TCF7L1 TCFL5 TCN2 TDP2 TEAD4 TEDC2 TEF TEK TELO2 TENT5C TEP1 TESC TESK2 TEX10 TEX30 TFAP4 TFDP1 TFF1 TGDS TGFB1I1 TGFBI TGFBR3 TGIF2 THBS2 THEM6 THOC3 THOP1 THY1 TIMM13 TIMM17B TIMM50 TIMM8A TIMP1 TINAG TIPE2 TIPE3 TK1 TKT TLCD1 TLCD2 TLCD3A TLCD4 TLE2 TLE4 TLR1 TLR3 TM7SF2 TMC6 TMCC3 TMEM100 TMEM131 TMEM132A TMEM140 TMEM147 TMEM158 TMEM160 TMEM161A TMEM171 TMEM185B TMEM187 TMEM201 TMEM220 TMEM236 TMEM238L TMEM25 TMEM253 TMEM273 TMEM35A TMEM37 TMEM47 TMEM52 TMEM61 TMEM63A TMEM63C TMEM82 TMEM9 TMEM97 TMIGD1 TMPRSS2 TMT1A TMT1B TMTC4 TNFRSF10A TNFRSF10B TNFRSF12A TNFRSF17 TNFRSF6B TNFSF10 TNFSF12 TNNC2 TNS1 TNS2 TNS4 TNXB TOM1L2 TOMM34 TOMM40 TOMM5 TONSL TOP1MT TOP2A TOX TP53INP1 TP53INP2 TP53RK TPD52L1 TPD52L2 TPGS1 TPM1 TPM2 TPSAB1 TPSB2 TPSG1 TPST2 TPX2 TRABD TRAF3IP2 TRAF3IP3 TRAF5 TRAIP TRAK2 TRANK1 TRAP1 TRAPPC2L TRAPPC5 TREM2 TRIB3 TRIM16 TRIM27 TRIM28 TRIM29 TRIM31 TRIM36 TRIP13 TRIP6 TRMT1 TRMT112 TRMT2A TRMT61A TROAP TRPM6 TSC22D3 TSEN15 TSEN2 TSHZ1 TSPAN1 TSPAN11 TSPAN18 TSPAN5 TSPAN7 TST TTC22 TTI1 TTLL4 TTYH3 TUBA1B TUBA1C TUBA4A TUBAL3 TUBB3 TUBG1 TXNIP TXNRD3 TYMS UBA52 UBD UBE2C UBE2NL UBE2S UBE2T UBE3D UBTD1 UBXN11 UCHL1 UCHL3 UCKL1 UCN3 UFSP1 UGDH UGGT2 UGP2 UGT1A10 UGT1A8 UGT2A3 UHRF1 UQCC4 UQCC6 URB1 URB2 USP2 UTP14A UTP18 UTP4 VAMP2 VARS1 VAV1 VCAM1 VCAN VEGFA VILL VIP VIPR1 VPS35L VPS4B VSIG2 VSIG4 VSIR VWA1 VWA5A WAS WASHC2A WASHC2C WASL WDR12 WDR13 WDR18 WDR24 WDR4 WDR43 WDR54 WDR62 WDR7 WDR74 WDR77 WDR90 WFDC1 WFS1 WIPF1 WNT5A WSCD1 WWTR1 XAB2 XDH XPO5 XPOT XRCC3 YAE1 YDJC YIF1A YRDC YTHDF1 ZBTB18 ZBTB7B ZBTB7C ZDHHC24 ZEB1 ZEB2 ZER1 ZFP3 ZFYVE28 ZG16 ZMIZ2 ZMYND19 ZNF134 ZNF205 ZNF251 ZNF337 ZNF350 ZNF415 ZNF511 ZNF575 ZNF579 ZNF593 ZNF598 ZNF692 ZNF703 ZNF74 ZNF783 ZNF844 ZNHIT2 ZNRD2 ZNRF3 ZP3 ZPR1 ZSCAN18 ZSWIM4 ZZEF1
